Gene lists read by software from the paper's tables and supplementary files (Rummagene). Names were converted to human gene symbols, whatever the organism studied; row order is not kept.

Genes (5): PNPLA2 PLIN1 FAS DGAT1 LIPE
Column: nutrients-15-05082.nxml--Modulators
Caption: FAS, SREBP1c, ACC, DGAT, ChREBP, PLIN, CIDE, ATGL, HSL, and others, as shown in **Table 1**  XBP1s regulate various genes involved in lipid synthesis and lipid storage by promoting the expression of lipogenic genes. The table displays some of the key lipogenic genes promoted by XBP1sFASSREBP1cACCDGATChREBPPLINCIDEATGLHSL

Paper: PMC10745682
